Gene lists read by software from the paper's tables and supplementary files (Rummagene). Names were converted to human gene symbols, whatever the organism studied; row order is not kept.

Genes (1144): AAAS AASS ABCA8 ABCC9 ABHD2 ACAT2 ACOT7 ACSF3 ACSL3 ACSL6 ACTN1 ACTR2 ACYP1 ADAMTS1 ADAMTS17 ADAMTSL4 ADCY6 ADGRG2 ADGRG6 ADGRV1 ADISSP ADM ADTRP AFAP1L1 AFG3L2 AFP AGAP3 AGFG2 AGPAT3 AK2 AKAP10 AKAP12 AKAP6 AKT3 ALCAM ALPK2 ALPP AMIGO2 AMOTL2 ANKFN1 ANKRD1 ANKRD2 ANKRD28 ANLN ANXA9 AP4E1 APOL2 AREG ARGLU1 ARHGAP28 ARHGAP29 ARHGAP30 ARHGEF17 ARHGEF26 ARHGEF28 ARHGEF7 ARK2C ARK2N ARL17A ARMC8 ARMCX4 ARSD ARSJ ASAP1 ASAP3 ASB14 ASF1B ASPH ASPHD2 ASPM ASTN2 ASXL1 ATAD2 ATG7 ATP13A3 ATP1B1 ATP6V0A4 ATP8B1 ATP8B3 ATRNL1 ATXN1 AURKA AURKB AXL B3GALNT1 B4GALT4 B4GALT5 B4GALT6 BACE1 BAIAP2L1 BAK1 BANP BARD1 BCAP29 BCHE BCL10 BCL2L1 BDNF BDP1 BET1L BIN1 BIRC5 BLM BLMH BORA BPGM BPIFA1 BRAP BRCA1 BRCA2 BRIP1 BRPF3 BTC BUB1 BUB1B C1orf159 C1orf52 C4orf46 C9orf40 CA8 CALU CAMK2N1 CAP2 CAPN6 CAVIN1 CAVIN2 CAVIN3 CBLB CBX5 CCDC124 CCDC150 CCDC18 CCDC80 CCDC88A CCDC97 CCL20 CCN1 CCN2 CCNA2 CCNB1 CCNB2 CCND1 CCNE2 CCNF CCR6 CD1D CD302 CDC14B CDC20 CDC25A CDC25C CDC42EP3 CDC6 CDC7 CDCA2 CDCA3 CDCA7 CDCA7L CDCA8 CDH11 CDH2 CDH4 CDHR2 CDK14 CDK16 CDK18 CDK2 CDK6 CDKN2C CDKN3 CDT1 CEMIP2 CENPA CENPE CENPF CENPH CENPK CENPL CENPM CENPN CENPU CENPV CENPW CEP128 CEP152 CEP164 CEP55 CEP78 CEP85 CETN3 CFAP251 CFAP46 CFLAR CGN CHD6 CHEK1 CHML CHORDC1 CHST13 CHST14 CHST3 CHST7 CIBAR1 CIP2A CIT CITED2 CITED4 CKAP2L CKS2 CLCN5 CLDN18 CLDN19 CLEC4M CLIC3 CLIC5 CLN6 CLN8 CLSPN CLU CMTM7 CNN3 CNOT2 CNPY4 COL12A1 COL1A1 COL4A1 COL4A2 COL4A3 COL4A4 COL8A1 COLGALT1 COQ7 COTL1 CPAP CPNE2 CPVL CR1 CREB1 CREB3L2 CRELD1 CRIM1 CRY1 CSE1L CSGALNACT1 CSRNP2 CSRP1 CST6 CTH CTNNAL1 CTPS1 CWC25 CXADR CYB5B CYP2U1 DAAM1 DAB2 DACH2 DAP DAW1 DBF4 DCK DCN DDAH1 DDIAS DDX11 DDX27 DDX39A DENND4B DENND5B DEPDC1 DEPDC1B DFFA DGKZ DHCR7 DHFR DHRS13 DHX37 DIAPH3 DIP2C DIS3L2 DLC1 DLGAP5 DMAC2 DMC1 DMD DNAH11 DNAJC21 DNAJC6 DNM3 DNMT1 DOCK5 DOT1L DPF3 DPH2 DRAM1 DSCC1 DTL DUSP1 DUSP4 DUSP6 DUT DYNC2I2 DYNLT2 DYRK2 DYRK3 E2F1 E2F7 ECT2 EFEMP1 EGFLAM EGFR EGR1 EHD1 EHD4 ELAVL1 ELL2 ELOVL5 ELOVL6 EMC9 EMP2 ENTREP3 EPB41L2 EPCAM EPOR ERBB2 ERCC6L ERG ERI1 ESPL1 ESRRG ETV5 EVA1A EVI2B EXO1 EXOC7 EXOSC9 EXPH5 EXT1 EXTL3 EZH1 EZR F12 F3 FAM107B FAM110B FAM111A FAM111B FAM169A FAM219A FAM241B FAM3C FANCB FANCD2 FANCI FASTKD2 FBLN5 FBN1 FBN2 FBXO4 FBXO5 FDPS FEN1 FGF2 FGF9 FGFR1 FIGNL1 FLNA FLRT2 FMN2 FN1 FOXM1 FOXRED1 FRAS1 FRMD6 FRY FSCN1 FSTL1 FSTL3 FTO FUOM FUT8 FXYD5 FYN FZD1 FZD2 FZD5 FZD7 G2E3 GABRR1 GADD45B GALNT14 GALNT3 GANC GARRE1 GAS2L3 GATA3 GCAT GCNT1 GGH GINS1 GINS2 GJA5 GJC1 GK2 GKAP1 GLDC GLI2 GLIS2 GLMN GLS GLS2 GMNN GNAQ GNG11 GNPTAB GNRHR GPR107 GPR108 GPR161 GPSM1 GRAMD2B GRIN2A GRK5 GRK6 GSTM5 GTF2H2 GTF3C5 GTPBP6 GTSE1 GYS1 H2AX H2AZ1 HABP4 HACD3 HACL2 HBB HCK HDAC7 HEG1 HELLS HES2 HEXB HGH1 HIC2 HIVEP3 HJURP HLA-DRB1 HMBS HMGA1 HMGA2 HMGB2 HMGB3 HMGCLL1 HMGN2 HMMR HOXA1 HPF1 HRCT1 HS3ST3B1 HSD17B6 HSD3B1 HSP90B1 HSPG2 HUS1 HYI HYOU1 IBA57 ID4 IDH2 IDI1 IFNA7 IFRD2 IGF2BP2 IGFBP3 IKZF4 IL6ST ILK INAVA ING3 INHA INHBA INSIG1 IQCF1 IQGAP3 IRAK3 ITGB2 ITGB5 ITPR1 IVD IVNS1ABP JAK2 JPH1 KAT2B KCNK1 KCNT2 KCTD14 KCTD15 KDELR1 KDELR2 KDELR3 KHDRBS3 KIAA0040 KIF11 KIF14 KIF15 KIF18B KIF20A KIF20B KIF23 KIF2C KIF4A KLHDC1 KLHDC10 KLHL41 KLHL7 KLK2 KLK3 KLRC4 KNG1 KNL1 KNOP1 KNSTRN KRT18 KRT34 KRT4 KRT7 KRT8 KRT80 KRTAP4-8 KYAT1 L1CAM LAMA4 LARP7 LAT2 LDLRAP1 LETM2 LHFPL6 LIFR LIG1 LIMA1 LIMCH1 LLPH LMNA LMNB1 LMNB2 LONRF3 LOX LPAR1 LPAR5 LPIN2 LRCH3 LRCH4 LRP8 LRR1 LRRC14 LRRC3B LRRC8C LRRN1 LTBP1 LTBP2 LY6E LYN MACF1 MAD2L1 MAGED1 MALT1 MAN1A1 MAN2A1 MAN2A2 MAP1B MAP2K3 MAP3K20 MARCKS MAST2 MATN3 MCAM MCF2 MCM10 MCM2 MCM3 MCM5 MCM6 MCM7 MCPH1 MCTP2 MDFIC MED16 MED22 MED8 MEGF6 MELK MET METTL15 MFAP5 MGAT4A MGLL MICB MID1 MIER3 MIS18A MITF MKI67 MMEL1 MND1 MNS1 MOB3B MOSPD2 MPEG1 MPRIP MRPL12 MRPL43 MRPS34 MRS2 MSRB3 MT1F MTCL1 MTFR2 MTIF3 MTSS2 MVD MYADM MYBL1 MYBL2 MYCL MYL9 MYLK4 MYO1C MYOCD MYORG MYPN NAA40 NABP1 NACC2 NADSYN1 NALCN NAP1L5 NARS2 NASP NAV1 NAV3 NBEAL1 NBR1 NCAPD2 NCAPG NCAPG2 NCAPH NDC1 NDC80 NDE1 NDP NDRG1 NECTIN2 NEGR1 NEIL3 NEK2 NEMP1 NEURL1 NF2 NFE2L3 NFYB NHSL1 NIN NIPAL3 NKX3-1 NLK NMNAT2 NOCT NOS1AP NPHP1 NR2F1 NR3C2 NRAP NRCAM NSD1 NSD2 NT5DC3 NT5DC4 NT5E NTMT1 NTN4 NUAK1 NUDT10 NUDT15 NUF2 NUP210 NUP62 NUSAP1 OBSL1 ODC1 OGFOD2 OIP5 OLR1 OPN3 OR1E1 OR7E24 ORC1 ORC6 OSBP2 OSGIN2 PA2G4 PABIR2 PACC1 PALS1 PANX2 PAPPA PARD3 PARD6A PARP16 PARVA PARVB PASK PATZ1 PBK PCDH7 PCLAF PCNA PCOLCE2 PCSK6 PDE5A PDGFRL PDK2 PDLIM2 PDLIM7 PDXK PEAR1 PEG10 PELO PENK PGAP1 PGP PHF19 PHGDH PHLDA1 PHLDB2 PHTF1 PHYHIPL PIAS2 PIERCE2 PIF1 PIK3C2B PIMREG PIN1 PIP4P1 PKMYT1 PKP4 PLA2G15 PLA2G4A PLAC8 PLCB4 PLEC PLEKHG2 PLK1 PLK4 PLOD2 PLPP5 PM20D2 PMEPA1 PMP22 PNMA2 POC1A POFUT3 POLA2 POLD1 POLE2 POLQ POLR2A PPARA PPM1H PPP2R2C PRAG1 PRC1 PRDX2 PRICKLE1 PRIM2 PRKACB PRKD1 PRMT5 PROS1 PROSER2 PROSER3 PRR11 PRR16 PRSS23 PSG1 PSG5 PSG6 PSG9 PSIP1 PSMD9 PSRC1 PTGDR PTGER4 PTGS2 PTH2 PTPN1 PTPN21 PTPRJ PVR PWWP2A PXDN PXMP2 QNG1 QSER1 QSOX1 RAB23 RAB5A RABEPK RABL6 RACGAP1 RAD1 RAD18 RAD51 RAD51AP1 RAD51C RAD51D RAD54B RAPH1 RASAL2 RASSF7 RBBP7 RBM10 RBM28 RCAN1 RCCD1 RECQL4 REEP1 RFC3 RFC4 RFC5 RFPL2 RFT1 RFTN1 RGCC RGS16 RHOBTB1 RHOBTB3 RHOF RHOT2 RIC1 RIMKLB RIMS2 RIMS3 RNASEH2A RNF150 RNF167 RNF182 RNF207 RNF34 RNF41 RNH1 RPL22L1 RPL39L RRBP1 RRM1 RRM2 RRP7A RTKN2 RTN1 RTN4R S1PR1 SACK1D SAE1 SAMD1 SAMD4A SAMHD1 SAPCD2 SCAF11 SCAMP4 SCAPER SCARA3 SCHIP1 SCLY SDK1 SEC22C SEC24A SEC61A2 SEC61B SEMA4F SEMA5A SERPINE1 SERPINE2 SERPINH1 SERTAD4 SETD3 SFRP1 SFXN1 SFXN2 SGCD SGK1 SGO2 SH2D4A SH2D5 SH3RF1 SH3TC1 SH3TC2 SHB SHC4 SHCBP1 SHMT2 SIDT1 SIM2 SIRT6 SKA1 SKA3 SKIC8 SKP2 SLC10A2 SLC16A6 SLC1A3 SLC1A4 SLC20A1 SLC25A15 SLC25A25 SLC25A29 SLC2A3 SLC35B4 SLC37A4 SLC44A2 SLC45A3 SLC46A1 SLC4A10 SLC4A4 SLC7A1 SLC7A11 SLC7A6 SLF2 SLFN13 SLIT2 SMARCA1 SMC2 SMC4 SMCO4 SMG7 SMIM7 SMN1 SNRPB SNX24 SNX5 SORBS3 SORCS1 SOX13 SPAG1 SPAG5 SPARC SPARCL1 SPATA22 SPATA6 SPC24 SPC25 SPCS3 SPDL1 SPECC1L SPIN3 SPRED1 SPRY4 SPTA1 SPTLC2 SQLE SRGN SRSF11 SRSF12 SRSF5 SSBP1 SSR3 SSX2IP ST3GAL3 ST3GAL6 ST6GAL2 STAMBPL1 STARD8 STC1 STC2 STIL STING1 STK10 STMN1 STPG1 STRA6 STX11 STXBP6 SUV39H1 SV2B SVEP1 SVIP SYDE1 SYDE2 SYNE3 SYNJ2 SYTL4 SZRD1 TACC3 TAGLN TAL1 TAP2 TBC1D1 TBC1D12 TBC1D24 TBXA2R TCEAL2 TCEAL3 TCF19 TCF7L1 TCOF1 TDRKH TEAD1 TEAD4 TELO2 TFDP1 TGFB2 TGM2 THBS1 THEM6 THSD4 TIMELESS TIMM10 TINAGL1 TIPE1 TK1 TLCD4 TM4SF20 TM7SF2 TMEFF1 TMEFF2 TMEM119 TMEM120B TMEM127 TMEM139 TMEM158 TMEM160 TMEM170B TMEM171 TMEM201 TMEM268 TMEM47 TMEM54 TMEM97 TMPO TMPRSS15 TNNT2 TNNT3 TNS1 TOP2A TOP3B TOX2 TPD52 TPM1 TPM2 TPTE TPX2 TRA2B TRAF4 TRAF7 TRAM2 TRIB1 TRIM15 TRIM42 TRIO TRIP13 TRMT5 TROAP TRPC3 TSEN15 TSPAN15 TSPAN2 TSPAN3 TSPAN32 TTC9 TTK TUBA4A TUBB2A TUBB3 TUBB6 TUBE1 TUBG1 TUFT1 TWSG1 TXNDC11 TYMS TYRO3 UBASH3B UBE2C UBE2D4 UBE2J1 UBE2T UGCG UGGT2 UGT8 UHRF1 ULK4 UQCC2 USF3 USP1 USP13 USP28 USP37 USP39 USP5 VCAN VLDLR VWA3B VWA8 WDHD1 WDR18 WDR4 WDR5B WDR62 WEE1 WFS1 WNT10A WNT5A WNT8A WSB1 WTAP WTIP WWC1 WWC2 ZBED2 ZBED4 ZCCHC24 ZDHHC18 ZEB1 ZFP36L2 ZFYVE9 ZNF107 ZNF169 ZNF273 ZNF335 ZNF367 ZNF385B ZNF398 ZNF496 ZNF546 ZNF608 ZNF626 ZNF655 ZNF672 ZNF680 ZNF738 ZNF783 ZNF843 ZNRF3 ZSCAN1 ZWINT ZYX
Column: mmc3.xlsx-TABLE_S2B-Unnamed_2
Caption: Table S2. (A) Expression data from Ampkα1/α2 double knockout murine embryonic fibroblasts stimulated or not with AICAR. Ampkα1/α2 double knockout murine embryonic cells were incubated with 1 mM AICAR for 0, 1, 2, 4, 8, 12 and 24 h. Hybridization was performed on Affymetrix (Mouse MG-430 PM Array Strip Kit). Analyses were performed in triplicates (except t = 8 h in duplicate). Results were expressed as fold-increases of the transcripts significantly modulated under 1 mM AICAR treatment. Initial cut-offs for differential expression were set to a fold change threshold of 2 or above and a maximum adjusted P value of .05. (B) Comparison of transcriptome signatures in human cells overexpressing YAP1 and TAZ (Zhang et al., JBC, 2009, 284, 13355-13362; see ref. [23] in the text) with transcripts responding to AICAR in MEF-dKO (this work)

Genes (1809): AADAT ABCC3 ABCC4 ABCE1 ABCF2 ABCG2 ABHD10 ABHD2 ABI2 ABT1 ACAT2 ACBD3 ACD ACER3 ACOT7 ACP1 ACSL3 ACTN1 ACTRT3 ACYP1 ADAMTS1 ADAMTS6 ADCY3 ADCY7 ADCYAP1R1 ADGRG6 ADM ADNP2 ADORA2B ADRB2 ADRM1 ADSL ADTRP AFG3L2 AGA AGFG1 AGFG2 AGO2 AGPAT5 AGPS AIDA AK2 AKAP12 AKAP7 AKT3 ALDH18A1 ALDH1B1 ALG1 ALG2 ALG5 ALG8 ALMS1 ALPK2 ALS2 ALYREF AMIGO2 AMOTL2 ANGPTL4 ANKRD1 ANKRD11 ANKRD2 ANKRD28 ANKRD39 ANKRD40 ANLN ANOS1 ANP32B ANP32E ANXA1 ANXA2 ANXA5 ANXA6 AP1S3 AP4E1 AP4S1 APIP APOL2 ARF1 ARF4 ARF6 ARG2 ARHGAP11A ARHGAP19 ARHGAP29 ARHGEF10 ARHGEF26 ARL1 ARL2BP ARL6IP1 ARMC1 ARPC5L ARSB ARSJ ASAP1 ASB1 ASCC3 ASF1A ASF1B ASPH ASPHD1 ASPHD2 ASPM ATAD2 ATAD3A ATAD3B ATG101 ATG7 ATP13A3 ATP1B1 ATP2A1 ATP6V0A4 ATP6V0B ATP6V0D2 ATP6V0E1 ATPAF2 AUNIP AURKA AURKB AXL AZI2 BACE2 BAG5 BAIAP2L1 BAK1 BANP BARD1 BCAP29 BCCIP BCL2L1 BCL2L12 BCLAF1 BDNF BEX1 BIRC5 BLM BLMH BMAL2 BMP8B BNIP1 BORA BPNT2 BPTF BRCA1 BRCA2 BRI3BP BRIP1 BRIX1 BRK1 BTN2A1 BUB1 BUB1B BUB3 BYSL C10orf67 C11orf24 C12orf43 C18orf54 C1orf174 C1orf52 C6orf62 C9orf40 CA13 CACYBP CALM1 CALM2 CALU CAMK2D CAMK2N1 CARD9 CASP2 CASP6 CAVIN2 CBFB CBR3 CBX1 CBX5 CCBE1 CCDC12 CCDC14 CCDC18 CCDC25 CCDC34 CCDC88A CCHCR1 CCL20 CCM2L CCN1 CCN2 CCNA2 CCNB1 CCNB2 CCND1 CCND3 CCNE1 CCNE2 CCNF CCP110 CCSAP CCT2 CCT6A CCT7 CD44 CDADC1 CDC16 CDC20 CDC23 CDC25A CDC25C CDC42 CDC42EP3 CDC42SE1 CDC45 CDC6 CDC7 CDCA2 CDCA3 CDCA4 CDCA5 CDCA7 CDCA7L CDCA8 CDH2 CDH4 CDK11B CDK6 CDKN2C CDKN3 CDT1 CDV3 CEMIP2 CENPA CENPE CENPF CENPH CENPI CENPK CENPL CENPM CENPN CENPO CENPQ CENPU CENPV CENPW CEP128 CEP152 CEP164 CEP20 CEP290 CEP41 CEP55 CEP78 CEP89 CETN3 CFAP20 CFLAR CHAC2 CHAF1A CHCHD4 CHEK1 CHIC2 CHML CHORDC1 CHRNA5 CHST11 CHST3 CHSY1 CIAO1 CIBAR1 CIP2A CIT CKAP2 CKAP2L CKAP4 CKLF CKS1B CKS2 CLIC1 CLIC5 CLN6 CLN8 CLPTM1L CLSPN CMC2 CMSS1 CMTM7 CNEP1R1 CNKSR3 CNN3 CNOT10 CNOT9 COA7 COG1 COG3 COIL COL12A1 COL4A1 COL4A2 COL4A3 COL8A1 COLGALT1 COMMD4 COPG1 COPS3 COPS6 COQ3 COQ7 CORO1C COTL1 CPAP CPNE2 CPSF4 CREB1 CREB3 CREB3L2 CREB5 CREM CRIM1 CRLF3 CRY1 CSE1L CSGALNACT1 CSRP1 CSRP2 CST6 CSTF2 CSTF2T CSTF3 CTDSPL2 CTNNAL1 CTPS1 CTRL CTSC CUL4A CWC25 CWF19L1 CYB5B CYGB CYP27B1 CYTH4 DAB2 DAP3 DARS2 DAW1 DAZAP1 DBF4 DCK DCP2 DCPH1 DCTPP1 DCUN1D5 DCXR DDAH1 DDRGK1 DDX11 DDX18 DDX20 DDX21 DDX28 DDX39A DEF6 DEK DENND5A DENR DEPDC1 DEPDC1B DESI2 DEXI DFFA DGKZ DHDDS DHRS13 DHRSX DHTKD1 DHX15 DHX33 DHX35 DHX9 DIAPH1 DIAPH3 DICER1 DIMT1 DIS3 DKC1 DLC1 DLGAP5 DLST DMKN DNA2 DNAJB11 DNAJB4 DNAJC1 DNAJC10 DNAJC11 DNAJC21 DNAJC6 DNAJC8 DNAJC9 DNMT1 DOCK1 DOCK2 DOCK5 DOK7 DONSON DPH2 DSCC1 DSN1 DTL DUS4L DUSP12 DUSP4 DUSP5 DUSP6 DUT DYRK4 E2F1 E2F2 E2F7 E2F8 EARS2 EBNA1BP2 ECT2 EDC3 EDRF1 EED EEF1D EEF1E1 EFTUD2 EGFLAM EGLN3 EGR1 EHD1 EHD4 EIF2B2 EIF2B3 EIF2S1 EIF3A EIF3B EIF4A1 EIF4B EIF4E EIF4E2 EIF4EBP1 EIF5 EIF5A EIF5A2 EIF5B ELAVL1 ELL2 ELOA ELOVL6 ELP5 EMC8 EMC9 EME1 EMG1 EML4 EMP2 ENC1 EPB41L2 EPC1 EPCAM EPHA2 EPHB2 ERGIC2 ERI1 ERLEC1 ERLIN1 ESCO2 ESPL1 ESRP2 ETNK1 ETS1 ETV5 EVA1A EXO1 EXOC6 EXOG EXOSC10 EXOSC2 EXOSC3 EXOSC8 EXOSC9 EXPH5 EXT1 EZH2 EZR F3 FADS1 FAM107B FAM111A FAM111B FAM120AOS FAM167A FAM216A FAM219A FAM241B FAM3C FAM76B FANCA FANCC FANCD2 FANCG FANCI FANCL FARSB FBN1 FBN2 FBXL5 FBXO11 FBXO45 FBXO5 FECH FEN1 FEZ2 FGD6 FGF13 FGF2 FGFR1 FH FHL2 FHOD1 FIGNL1 FIRRM FJX1 FKBP14 FKRP FLVCR1 FMN2 FN1 FNDC3B FNTB FOSL1 FOXD1 FOXM1 FOXRED1 FRAS1 FRMD6 FRY FSCN1 FSTL1 FSTL3 FTSJ1 FUBP1 FUCA2 FUT1 FYN FZD1 FZD5 FZD7 G2E3 GABPB2 GALNT10 GALNT14 GALNT3 GALNT4 GANC GART GAS2L3 GAS6 GATA3 GBP3 GCAT GCLM GCNT1 GEMIN4 GEMIN5 GEMIN6 GFPT1 GGCT GGH GINS1 GINS2 GINS3 GJA5 GJC1 GK2 GLDC GLIPR1 GLS GMNN GMPPB GMPS GNAI3 GNAQ GNB1L GNG11 GNL2 GNPNAT1 GOLGA2 GOLIM4 GOLM1 GOLT1B GON4L GOSR2 GPATCH4 GPD2 GPN2 GPN3 GPR107 GPR137C GPR180 GPRC5A GPSM2 GPT2 GRAMD2B GRB2 GRK6 GRM6 GRPEL1 GRPEL2 GRSF1 GRWD1 GSDMD GSPT1 GSTCD GSTO1 GSTZ1 GTF2A1 GTPBP4 GTSE1 GULP1 GXYLT1 GYG1 H2AX H2AZ1 H2AZ2 H3-3B H4C3 HABP4 HACD3 HAPSTR1 HARS2 HASPIN HAT1 HAUS1 HAUS2 HAUS3 HAUS6 HAUS8 HBB HBEGF HCCS HDAC7 HDGFL3 HEATR1 HEG1 HELLS HELQ HEMK2 HEXB HIC2 HM13 HMBS HMCES HMGA1 HMGA2 HMGB1 HMGB2 HMGB3 HMGN2 HMGXB4 HMMR HNRNPA3 HNRNPAB HNRNPD HNRNPH1 HNRNPLL HNRNPM HNRNPU HOMER1 HOXA1 HPF1 HPRT1 HS3ST3B1 HS6ST2 HSD17B10 HSD3B1 HSDL2 HSP90AA1 HSP90B1 HSPA13 HSPA14 HSPA4 HSPA5 HSPA8 HSPD1 HSPE1 HTRA2 HYI HYLS1 HYOU1 IBA57 ICMT IDH2 IDH3A IER2 IER3 IER3IP1 IFNGR2 IFRD2 IFT56 IGF2BP2 IGF2BP3 IGFBP3 IKBIP ILF3 IMMP1L ING2 ING3 INHBA INHBC INTS10 INTS8 IPO11 IPO5 IPO7 IPO9 IQGAP3 ISCA2 ITGA4 ITGB1BP1 ITGB2 ITGB5 ITPKB IVD JADE1 JMJD6 JOSD1 JPH1 JPT1 JUN KANK1 KARS1 KBTBD8 KCNK1 KCNT2 KCTD12 KCTD14 KCTD15 KCTD5 KDELR2 KDELR3 KHDRBS3 KIAA1217 KIF11 KIF14 KIF18A KIF20A KIF20B KIF23 KIF2A KIF2C KIF4A KIN KIRREL1 KLC1 KLF6 KLHL42 KLHL7 KLHL8 KMT5B KNL1 KNSTRN KNTC1 KPNB1 KRAS KRIT1 KRT18 KRT33A KRT34 KRT7 KRT8 KRTAP2-1 KTI12 L3HYPDH LAMA1 LAMB3 LAMC2 LARP1B LARP4B LAS1L LBR LCLAT1 LCMT2 LCOR LCORL LDLRAP1 LEF1 LETM2 LHFPL6 LIF LIFR LIN9 LIPA LMAN1 LMNB1 LMNB2 LOC389831 LONRF3 LOXL2 LOXL3 LPCAT1 LRP8 LRR1 LRRC1 LRRC59 LRRC8C LSM14A LSM8 LTBP1 LY6E LYAR LYN LYPD6 LYSMD2 MACROH2A1 MAD2L1 MAD2L2 MAGOH MAK16 MALSU1 MALT1 MAN2A1 MANEA MANF MAP1B MAP3K20 MAP3K7CL MAPK8 MAPKAP1 MAPRE1 MASTL MATN3 MBD2 MCAM MCFD2 MCL1 MCM10 MCM2 MCM3 MCM4 MCM5 MCM6 MCM7 MCM8 MCMBP MCPH1 MCTP2 MCUB MDC1 MDFIC ME2 MED10 MED13 MED27 MED30 MED8 MELK MELTF MEST METTL13 METTL16 METTL21A METTL9 MFAP5 MGAT2 MGLL MICAL2 MIS12 MIS18A MIX23 MKI67 MKKS MLH1 MLKL MMD MMEL1 MND1 MNS1 MORC2 MOSMO MPHOSPH6 MPHOSPH9 MPRIP MREG MRM2 MRPL1 MRPL11 MRPL12 MRPL14 MRPL16 MRPL17 MRPL19 MRPL28 MRPL3 MRPL35 MRPL39 MRPL52 MRPL58 MRPL9 MRPS10 MRPS15 MRPS18A MRPS22 MRPS23 MRPS30 MRPS34 MRPS5 MRS2 MRTO4 MSANTD3 MSH2 MSH6 MSRB3 MSTO1 MT1E MT1F MT1G MT1H MT1M MT1X MTERF3 MTF2 MTFP1 MTFR2 MTG1 MTHFD1 MTHFD2 MTPAP MTPN MTX3 MYADM MYBL1 MYBL2 MYH10 MYO19 N4BP2L2 NAA15 NABP1 NAE1 NAGK NANS NAP1L5 NARS2 NASP NAT10 NAV1 NAV3 NCAPD3 NCAPG2 NCAPH NCBP1 NCBP3 NCKAP1 NCLN NDC1 NDC80 NDE1 NDUFAF2 NDUFAF3 NDUFAF6 NECAP1 NECTIN3 NEIL2 NEIL3 NEK2 NEK4 NEK6 NENF NETO2 NF2 NGLY1 NIN NIP7 NIPAL3 NISCH NKX3-1 NLE1 NLK NME7 NMNAT2 NMT2 NMU NNMT NOAZFP NOC3L NOCT NOL10 NOL11 NOL7 NOL9 NOLC1 NOM1 NOP16 NOP56 NOP58 NPM1 NQO1 NR3C2 NRAS NRCAM NRP1 NSD1 NSD2 NSMAF NSMCE4A NSUN5 NT5E NTMT1 NTN4 NUCKS1 NUDC NUDCD1 NUDCD2 NUDT15 NUDT21 NUDT5 NUF2 NUP107 NUP133 NUP155 NUP210 NUP35 NUP37 NUP50 NUP54 NUP62 NUP85 NUP88 NUP93 NUP98 NUS1 NUSAP1 NVL NXT1 OAS3 OCRL ODC1 OGFOD1 OGFOD2 OIP5 OIT3 OLR1 OPN1SW OR2C1 ORC1 ORC3 ORC5 ORC6 OSBP2 OSGIN2 OSTC OTUD6B OXNAD1 P4HA1 PABPC1 PACC1 PAFAH1B1 PAGR1 PAICS PAK2 PAK3 PALB2 PALS1 PANK2 PAQR3 PAQR4 PARD6A PARP1 PARP2 PARPBP PARVA PARVB PASK PAWR PBDC1 PBK PCCB PCDH7 PCGF6 PCID2 PCLAF PCMT1 PCNA PDCD2L PDCD7 PDGFRL PDIA4 PDIA5 PDIA6 PDLIM2 PDRG1 PDSS1 PDXK PEG10 PENK PFAS PFDN2 PFDN6 PFKP PGCKA1 PGGT1B PGK1 PGM2 PGM2L1 PGM3 PHACTR2 PHB1 PHF19 PHF20L1 PHF5A PHGDH PHLDA1 PHTF1 PI3 PIAS2 PIERCE2 PIF1 PIGU PIMREG PIN1 PIP5K1B PKMYT1 PKP4 PLA2G4A PLAGL1 PLCB4 PLCXD2 PLEC PLEK2 PLGRKT PLK1 PLK4 PLOD2 PLPP3 PLPP5 PLXNA2 PM20D2 PMAIP1 PMCH PMEPA1 PMP22 PNN PNPT1 POC1A POGLUT3 POGZ POLA1 POLA2 POLD1 POLD2 POLD3 POLE POLE2 POLE3 POLQ POLR1E POLR1F POLR1H POLR2C POLR2D POLR2G POLR2H POLR3C POP5 POP7 PPAN PPARA PPARG PPAT PPID PPIE PPIF PPIH PPIL1 PPM1A PPM1K PPP1R14D PPP1R8 PPP2R1B PPP3CB PPP3R1 PPP6R3 PPT1 PPWD1 PRC1 PRDX6 PREB PRELID1 PRIM1 PRIM2 PRIMPOL PRKACB PRKAR2A PRMT1 PRMT5 PROCR PROSER2 PRPF38A PRPF4 PRPS1 PRPS2 PRR11 PRR16 PRRC2C PRSS23 PRUNE2 PSAT1 PSG1 PSG3 PSG4 PSG5 PSG6 PSG9 PSIP1 PSMA3 PSMB4 PSMC3 PSMC3IP PSMC6 PSMD11 PSMD12 PSMD2 PSMD4 PSMD9 PSME3 PSMG1 PSPH PSRC1 PTBP1 PTGER4 PTGS2 PTP4A2 PTRH1 PTS PTTG1 PTX3 PUM3 PURB PUS7 PUS7L PVR PXDN PYGL QSER1 QSOX1 R3HCC1 R3HDM1 RAB23 RAB27A RAB2A RAB32 RAB34 RAB3GAP1 RAB5IF RAB8A RABGGTB RACGAP1 RAD18 RAD23A RAD51 RAD51AP1 RAD51C RAD51D RAD54B RANBP1 RANGRF RAPH1 RARS1 RASAL2 RASSF7 RBBP7 RBBP8 RBL1 RBM10 RBM12 RBM12B RBM15 RBM22 RBM25 RBM28 RBM33 RBMX RCC2 RECK RECQL4 RER1 RFC1 RFC2 RFC3 RFC4 RFC5 RFK RFPL2 RFT1 RFTN1 RGS10 RHEB RHNO1 RHOF RHOJ RHOT2 RIMKLA RIMKLB RIMS2 RIOX2 RIPK2 RIT1 RLIG1 RMC1 RMI1 RMI2 RMND5B RNASEH1 RNASEH2A RNF138 RNF2 RNF207 RNF25 RNGTT RP9 RPA1 RPAIN RPE RPF1 RPF2 RPIA RPL14 RPL38 RPL39L RPP14 RPP30 RPP40 RPS27L RPS6 RRBP1 RRM1 RRM2 RRN3 RRP12 RRP15 RRP36 RRP9 RSBN1 RTCA RTN1 RUNDC1 RUVBL2 RXYLT1 SAAL1 SACK1D SACS SAE1 SAMD1 SAMD4A SAMHD1 SAP30 SAPCD2 SAR1A SAR1B SASS6 SCAF11 SCARA3 SCCPDH SCHIP1 SCLT1 SCLY SCRN1 SDE2 SDF2L1 SEC22C SEC23A SEC23B SEC24A SEC24D SEC61A1 SEH1L SEL1L SELENOI SENP2 SEPHS1 SERBP1 SERP1 SERPINE1 SERPINE2 SERPINH1 SERTAD4 SETD3 SF3A2 SFPQ SFR1 SFRP1 SFT2D1 SFXN1 SFXN2 SFXN4 SGCD SGK1 SGO1 SGO2 SH2D2A SH2D4A SH2D5 SH3PXD2A SH3RF1 SH3TC1 SHB SHCBP1 SHMT2 SHQ1 SIAH1 SIM2 SIVA1 SKA1 SKA3 SKP2 SLAIN2 SLBP SLC10A7 SLC12A2 SLC16A1 SLC16A3 SLC16A6 SLC19A1 SLC1A4 SLC20A1 SLC25A15 SLC25A17 SLC25A19 SLC25A25 SLC25A32 SLC25A33 SLC25A37 SLC25A51 SLC29A1 SLC30A7 SLC31A1 SLC35A3 SLC35B4 SLC35G2 SLC39A14 SLC39A8 SLC43A3 SLC44A2 SLC45A3 SLC66A1 SLC6A15 SLC7A1 SLC7A11 SLC7A2 SLC7A6OS SLC8A1 SLC9D1 SLCO4A1 SLF1 SLF2 SLIT2 SMARCA1 SMARCA2 SMC1A SMC2 SMC4 SMCO4 SMG7 SMIM7 SMS SMTN SMU1 SMUG1 SMURF2 SNAPC1 SNAPC3 SND1 SNRNP40 SNRPA1 SNRPB SNRPB2 SNRPD1 SNRPD3 SNRPF SNRPN SNX10 SNX11 SNX14 SNX24 SNX5 SNX8 SOCS2 SORD SP4 SPAG1 SPAG5 SPARC SPATA13 SPC24 SPC25 SPCS3 SPDL1 SPMIP6 SPON2 SPRED1 SPRY2 SPTLC2 SRA1 SRBD1 SRP72 SRPRB SRR SRRM1 SRSF1 SRSF2 SRSF3 SRSF4 SRSF6 SRSF7 SSR1 SSR2 SSR3 SSU72 SSX2IP ST7 STAMBPL1 STARD3NL STAU2 STEAP1 STIL STMN1 STRA6 STRAP STRN4 STT3A STX5 STXBP6 STYXL1 SUCO SUPT3H SURF2 SURF4 SUV39H1 SUV39H2 SUZ12 SVEP1 SYAP1 SYDE1 SYDE2 SYNCRIP SYNJ2 SYTL4 SZRD1 TACC3 TACO1 TAF1A TAF5 TAF5L TAF9 TAGLN TAMALIN TAP2 TBC1D24 TBC1D31 TBC1D4 TBL2 TBXA2R TCAIM TCERG1 TCF20 TCF3 TCF7L1 TCOF1 TDP1 TEAD1 TEAD4 TEFM TEX10 TEX30 TFAM TFAP2C TFDP1 TFG TGFB2 TGM2 THAP11 THBD THBS1 THOC1 THOC5 THRB THSD4 THUMPD2 THUMPD3 TICAM2 TICRR TIFA TIGD2 TIMELESS TIMM10 TIMM17A TIMM21 TIMM23 TIMM29 TIPIN TIPRL TIRAP TK1 TLCD4 TLDC2 TLK2 TLN1 TLNRD1 TMED2 TMED8 TMEFF1 TMEFF2 TMEM11 TMEM126B TMEM165 TMEM171 TMEM185B TMEM201 TMEM208 TMEM263 TMEM268 TMEM38B TMEM39A TMEM54 TMEM70 TMEM97 TMEM98 TMOD3 TMPO TMTC2 TMX1 TNFRSF11A TNFRSF12A TNFRSF21 TNNT2 TOE1 TOMM22 TOMM34 TOP2A TOP3A TOP3B TOR3A TPD52 TPM1 TPM3 TPM4 TPX2 TRA2B TRAF5 TRAF7 TRAM1 TRAM2 TRAPPC10 TRAPPC4 TRDMT1 TREX1 TRIB1 TRIM42 TRIM44 TRIM59 TRIP13 TRMO TRMT11 TROAP TSC22D2 TSEN15 TSEN54 TSLIG3A TSPAN13 TSPAN5 TSR1 TTC27 TTC4 TTC7B TTF2 TTK TTLL11 TTLL4 TUBA1B TUBA4A TUBB TUBB2A TUBB3 TUBB4B TUBB6 TUBG1 TUFT1 TWF1 TXLNG TXN TXNDC15 TXNDC5 TXNRD1 TYMS U2SURP UAP1 UBA5 UBA6 UBALD2 UBAP2 UBASH3B UBE2G2 UBE2J1 UBE2J2 UBE2N UBE2T UBE2W UBE3C UBOX5 UCHL5 UCK2 UGCG UGGT2 UGT8 UHMK1 UHRF1 UMPS UNK UPP1 UQCC2 URB2 USP1 USP10 USP13 USP25 USP28 USP37 USP38 USP39 UTP14A UTP15 UTP18 UTP3 UTP4 UTP6 VANGL1 VCAN VDAC1 VDAC3 VIM VOPP1 VPS54 VRK1 VRK2 WAPL WARS1 WBP4 WDHD1 WDR18 WDR3 WDR33 WDR35 WDR4 WDR43 WDR62 WDR74 WDR77 WEE1 WRAP53 WWC1 WWC2 XBP1 XDH XK XPO1 XPO4 XPO5 XPO6 XPOT XRCC4 XYLT2 YIPF5 YKT6 YOD1 YRDC YWHAH ZBED2 ZBTB24 ZBTB38 ZC3HC1 ZCCHC9 ZDHHC18 ZDHHC6 ZFP36L1 ZFP36L2 ZMYM6 ZNF22 ZNF239 ZNF275 ZNF280D ZNF367 ZNF385B ZNF473 ZNF496 ZNF606 ZNF618 ZNF655 ZNF664 ZNF680 ZNF714 ZNF738 ZNF777 ZNF804A ZNHIT6 ZW10 ZWILCH ZWINT
Column: mmc3.xlsx-TABLE_S2B-Unnamed_3

Genes (92): ADM ALCAM ANLN ARMC8 ASPM ASXL1 BDNF BRPF3 CAVIN2 CCDC18 CCN1 CCND1 CDC25A CDC42EP3 CEMIP2 CENPE CEP55 CITED2 CLCN5 CLU COL8A1 CRIM1 CTH DAB2 DNAJC21 DUSP4 DUSP6 EGR1 ELOVL6 FBXO5 FLRT2 FZD2 GADD45B GATA3 GNAQ HABP4 HELLS HEXB HIVEP3 HMGA2 HMGB2 HOXA1 ID4 IL6ST INHBA INSIG1 IVNS1ABP KAT2B LRRC14 MARCKS MND1 MYBL1 MYL9 NABP1 NASP NBEAL1 NLK NPHP1 NSD2 NTN4 PA2G4 PDLIM2 PHLDA1 PIF1 PLK4 POFUT3 PTGS2 RAD18 REEP1 RGS16 RHOBTB3 RRM2 SEMA4F SERPINE1 SMC2 SPRY4 TAGLN TAP2 TBC1D24 TCOF1 TGM2 TIMM10 TMEFF2 TMEM97 TPM1 TUBB2A TUBE1 UGCG USP1 VCAN WNT5A ZWINT
Column: mmc3.xlsx-TABLE_S2B-Unnamed_4

Genes (144): ADCY7 ADM ANKRD11 ANLN ASPM BDNF BUB3 CAVIN2 CCDC18 CCN1 CCND1 CD44 CDC25A CDC42EP3 CDC42SE1 CEMIP2 CENPE CEP55 CKAP4 COL8A1 CRIM1 CTDSPL2 CTSC DAB2 DCP2 DDX21 DHX9 DKC1 DUSP4 DUSP6 EEF1D EGR1 ELOVL6 ENC1 EXOC6 FBXO5 FKBP14 FOSL1 FUCA2 GALNT10 GALNT4 GATA3 GBP3 GMPS GNAQ GRWD1 GSPT1 GSTZ1 H4C3 HABP4 HBEGF HEATR1 HELLS HEXB HMGA2 HMGB2 HOXA1 HSDL2 HSPA8 HTRA2 IER2 IER3 INHBA KBTBD8 KMT5B LMAN1 MAPRE1 MASTL MMD MND1 MRPL17 MTHFD2 MYBL1 NABP1 NASP NISCH NLK NOLC1 NSD2 NTN4 OCRL PABPC1 PAK3 PDLIM2 PDRG1 PHLDA1 PIP5K1B PLK4 PLXNA2 PMAIP1 PNN POGZ POLR1E PPAN PPM1K PRIMPOL PSMC6 PTGS2 PTX3 PURB RAD18 RBM12B RBM15 RBM25 RBMX RCC2 RECK RFC1 RIT1 RPE RRM2 SEL1L SERPINE1 SFPQ SLC12A2 SLC19A1 SLC43A3 SLC9D1 SMC2 SOCS2 SRR SRRM1 STEAP1 SURF2 SYNCRIP TAGLN TAP2 TBC1D24 TCERG1 TCOF1 TGM2 TIMM10 TMEFF2 TMEM97 TNFRSF21 TOR3A TPM1 TPM3 TUBB2A UGCG USP1 WDR43 WDR77 ZWINT
Column: mmc3.xlsx-TABLE_S2B-Unnamed_5

Genes (178): ADCY7 ADM ALCAM ANKRD11 ANLN ARMC8 ASPM ASXL1 BDNF BRPF3 BUB3 CAVIN2 CCDC18 CCN1 CCND1 CD44 CDC25A CDC42EP3 CDC42SE1 CEMIP2 CENPE CEP55 CITED2 CKAP4 CLCN5 CLU COL8A1 CRIM1 CTDSPL2 CTH CTSC DAB2 DCP2 DDX21 DHX9 DKC1 DNAJC21 DUSP4 DUSP6 EEF1D EGR1 ELOVL6 ENC1 EXOC6 FBXO5 FKBP14 FLRT2 FOSL1 FUCA2 FZD2 GADD45B GALNT10 GALNT4 GATA3 GBP3 GMPS GNAQ GRWD1 GSPT1 GSTZ1 H4C3 HABP4 HBEGF HEATR1 HELLS HEXB HIVEP3 HMGA2 HMGB2 HOXA1 HSDL2 HSPA8 HTRA2 ID4 IER2 IER3 IL6ST INHBA INSIG1 IVNS1ABP KAT2B KBTBD8 KMT5B LMAN1 LRRC14 MAPRE1 MARCKS MASTL MMD MND1 MRPL17 MTHFD2 MYBL1 MYL9 NABP1 NASP NBEAL1 NISCH NLK NOLC1 NPHP1 NSD2 NTN4 OCRL PA2G4 PABPC1 PAK3 PDLIM2 PDRG1 PHLDA1 PIF1 PIP5K1B PLK4 PLXNA2 PMAIP1 PNN POFUT3 POGZ POLR1E PPAN PPM1K PRIMPOL PSMC6 PTGS2 PTX3 PURB RAD18 RBM12B RBM15 RBM25 RBMX RCC2 RECK REEP1 RFC1 RGS16 RHOBTB3 RIT1 RPE RRM2 SEL1L SEMA4F SERPINE1 SFPQ SLC12A2 SLC19A1 SLC43A3 SLC9D1 SMC2 SOCS2 SPRY4 SRR SRRM1 STEAP1 SURF2 SYNCRIP TAGLN TAP2 TBC1D24 TCERG1 TCOF1 TGM2 TIMM10 TMEFF2 TMEM97 TNFRSF21 TOR3A TPM1 TPM3 TUBB2A TUBE1 UGCG USP1 VCAN WDR43 WDR77 WNT5A ZWINT
Column: mmc3.xlsx-TABLE_S2B-Unnamed_6

Paper: PMC5994775
